Paper: PMC9288984
Source: Rummagene, which extracts columns of genes from supplementary tables. Genes are given as human symbols even where the study used another organism, and not in the table's order.

Column: NIHMS1772548-supplement-Supplementary_Tables.xlsx-SupplementaryTable1-Unnamed_3
Caption: as well as tissues from healthy donors (Fig. 1a–b, Extended Data Fig. 1a–b, and **Supplementary Table 1**)  Supplementary Table 1. Differentially spliced events in SF3B1-mutant versus WT cancer samples. Table specifying the splicing events that were most responsive to SF3B1 mutations and so considered for subsequent synthetic intron design (data visualized in Fig. 1b). Each row corresponds to a single isoform of an individual splicing event. Columns are as follows: event, event ID; difference in isoform ratio, mean difference in absolute isoform expression (range from 0-1.0) between samples with an SF3B1 mutation and those without any recurrent splicing factor mutations, computed across patient cohorts; standard deviation of difference in isoform ratio; gene ID, Ensembl ID for parent gene; gene name, name of parent gene. All subsequent columns specify the mean difference in isoform ratio between samples with an SF3B1 mutation and those without any recurrent splicing factor mutations within the indicated cohort. See Data availability for descriptions of location of data corresponding to each indicated cohort.Supplementary Table 2. Characteristics of patient samples studied in Extended Data Fig. 1e. Table describing clinical features of samples from patient cohorts analyzed in Extended Data Fig. 1e by RT-PCR.Supplementary Table 3. Minilibrary composition and results from mini-screen. Table specifying the sequences of each synthetic intron queried in the mini-screen (Fig. 2) and associated fold-changes in WT and SF3B1-mutant K562 cells. Each row corresponds to a single fold-change measurement for a single synthetic intron. Columns are as follows. id: intron ID; id_verbose: verbose intron ID used in paper (when available); family: intron family; modification: sequence modification applied to derive intron variant; modification_type: type of modification; modification_location: position(s) within intron where modifications were applied; length: intron length in nt; genotype: SF3B1 genotype (WT is SF3B1+/+; K700E is SF3B1K700E/+); fold-change: estimated fold-change in intron abundance in gDNA at day 6 relative to day 0; sd: standard deviation of fold-change over replicates; sequence: intron sequence. Note that IDs from the mini-library do not correspond to IDs from the full library.Supplementary Table 4. Sequence modifications represented in full library. Table specifying numerical breakdown of full library by parent synthetic intron and modification type(s) used to create each class of intron variant. See Supplementary Information for detailed descriptions of each modification.Supplementary Table 5. Full library composition and results from full screen. Table specifying the sequences of each synthetic intron queried in the full screen (Fig. 3) and associated foldchanges in WT and SF3B1-mutant K562 cells. Each row corresponds to a single fold-change
Genes (391): MED24 ZNF138 SHKBP1 DMTN METTL8 GSN GNMT MYO5C BCAS4 NEK3 SLC9A3 NEB TRIM37 DRC4 CSNK1E DYNLL1 SFMBT1 POLN FASTKD4 DVL3 RFC5 ZNF197 IL23A FGD4 EME1 BCLAF1 TMEM14C ORAI2 BACE1 SLC30A7 CCDC106 PPM1M BEST1 ABTB1 ATG9A MISP3 R3HDM2 HACL1 ZNF771 THTPA ANKRD9 SCAMP5 RPS6KB2 NDRG2 MED6 SYNE1 L2HGDH AOPEP BTD IP6K2 LRCH4 KLHL24 PGM3 CNPY2 LRRC46 RIF1 MYNN FDPS HPD PARP3 NEDD8 CCDC183 LOXL1 SYTL1 HELQ ARL13B METTL5 PBX4 UQCC1 OXNAD1 RECQL ZNF232 TCEA2 ACBD6 TBCEL YY1AP1 OSBPL9 ITPR3 DNHD1 PACRGL TSNARE1 BRD9 ZNF426 SCNN1D RFNG ZNF37A ICA1L LMTK2 FAHD2B DLST PRKCSH GLB1L ZBTB40 ZNF20 AGBL3 ZBED5 CARD9 LARP4 SUGP1 UBA7 ZNF736 NSMCE1 INO80B RIDA TTLL3 ANKDD1A CEP44 ECT2 GNB3 TREX1 CCDC146 SREBF1 ABCB7 OVGP1 RFX2 PTK6 ZFYVE27 R3HDM1 TNNC2 ZNF584 ZNF532 PPOX HIC2 DHX29 ERCC3 WASHC4 SPAG8 DVL2 PHKG1 CACNB3 TMEM175 PARP2 PHRF1 TNIP1 NOS3 ITGA7 RIC8B ZSCAN32 EI24 PLD3 ANKMY1 ARIH1 FLT3LG GIGYF2 CCDC157 PTCH2 ARPC4 PLK3 MACROH2A1 CIRBP GORASP1 NARF ZNF202 CYB561D1 COASY RXRB MAPK8 SEPTIN6 STAG2 SMCO4 GPR108 CLIP3 CDR2 ECHDC2 CAMTA2 SLC25A45 CLCC1 GK5 APPL2 MYO15B THOC1 PSTPIP1 SGSM2 MED13L PCP2 L3MBTL1 ROGDI ZDHHC16 PKN2 SLC16A13 SLC25A19 BBOF1 FOXRED1 MTERF2 ZNF846 THRA PILRB MTRF1 FAAP24 APBB3 ZNF557 ZNF836 PARVG TRMT13 CDK20 TRIP12 MAP3K12 RAB11FIP3 STXBP4 LIG4 HSF4 CDC27 JMY BTBD10 RSKR SLC2A11 SNRPN HECTD4 BAG6 TMEM38A SLC29A1 NADSYN1 PDE5A OBSL1 ARMC6 FLVCR1 REC8 AP1G2 FAM111A STAU2 CRTC2 PRNP DNAJB14 SAMD9L AP5Z1 CCDC78 DCAF16 AAK1 SLC35B3 PHF21A DENND10 HLA-F EHMT1 PDE8B MINDY1 IMMT HDAC4 RHNO1 ZNF345 OXA1L BCL2L1 VPS72 ERGIC3 TCAP ZDHHC21 BBIP1 CEP135 SGSH CFAP44 CXXC1 LINS1 ACBD4 RBM18 TANGO2 CACNA2D2 TMEM91 ASAP2 ABCC5 TNFRSF25 POLM DPH5 TSEN2 ZNF76 SLC4A1AP JMJD7 PAQR6 DRC10 SARM1 PPHLN1 WDR90 S100A13 FAM221A NUP42 MIOS LST1 WRAP73 ICA1 SLC46A1 TP53INP2 AMT TMEM234 RPRD2 TSPOAP1 AGPAT4 NSMCE4A LCAT EME2 NDUFAF7 ZSWIM8 IDUA QTRT1 PHKB FHIT TUT4 MAP3K7 TSEN15 ZNF410 RPL31 CASD1 CIMAP1B JMJD7-PLA2G4B SLC9B2 TCIRG1 TRMT44 ENO3 UXS1 SMPD1 SGSM3 RALGAPB TARBP1 TMEM254 C17orf58 KANSL1L MAN2A2 ZNF561 LCLAT1 ACAD11 FBF1 ANKHD1 CSPP1 TMEM86B SEC61A2 LDLRAD4 CARNS1 MAP2K7 BCAM FANK1 MFN1 ENOX2 ARMCX4 MICAL1 HSPBP1 SKIC2 EXOC3L1 MLLT10 CHEK2 SLC25A14 ZNF180 ANKZF1 SERBP1 NOXA1 PHF20L1 LGALS4 MSTO1 TCF7L2 MIGA2 CCNT2 IL17RC NICN1 RALGDS ZNF573 RAD9A NEIL1 TEDC1 SEC22C MVP TMEM214 DZIP3 SLC9A5 STAG3 ZNF142 PDE2A VEZT PGBD1 ZNF84 GUK1 TTLL4 FBXO21 NRSN2 ZNF35 HLTF CCDC180 DMTF1 LIPA TIRAP TPP2 CCDC17 LRSAM1 ADAM15 MOK TRMT10A PTK2 ANAPC5 DONSON HSD11B1L TBC1D20 TMEM218 ARFIP2 HYAL3 GABPA GON4L

Column: NIHMS1772548-supplement-Supplementary_Tables.xlsx-SupplementaryTable1-Unnamed_4
Genes (390): LCAT PHF21A NSMCE1 NICN1 AMT MICAL1 OVGP1 SARM1 RHNO1 DPH5 DRC4 PHF20L1 ZNF584 ZSCAN32 WASHC4 HPD ZDHHC21 TP53INP2 ANKMY1 SLC9B2 ZNF197 NARF DLST DNHD1 AGBL3 ZNF557 SLC9A3 ZNF736 BBIP1 ABCB7 MYNN TRIP12 MFN1 ARMC6 IDUA ARPC4 TMEM175 TSEN2 FHIT NOS3 NSMCE4A PHRF1 LARP4 OBSL1 PHKG1 DENND10 PGM3 TUT4 LINS1 TMEM38A HIC2 FLT3LG CCDC78 FAHD2B JMJD7 OXA1L DYNLL1 GIGYF2 APBB3 NUP42 POLN CACNA2D2 DMTN LST1 SCAMP5 ZNF138 RIC8B SLC29A1 BCLAF1 TMEM86B MAN2A2 BCAS4 CYB561D1 ABCC5 THTPA LOXL1 TEDC1 HECTD4 FAM111A ENO3 DVL2 PRKCSH ZNF561 ZNF84 LMTK2 STAG2 NEIL1 DHX29 PHKB NDUFAF7 ASAP2 ZNF37A TIRAP CCDC17 TTLL3 THOC1 CCDC157 NRSN2 YY1AP1 ANKHD1 THRA CEP135 LRSAM1 TRMT13 CDR2 ERCC3 ZNF836 GABPA ZNF180 IL17RC GLB1L LRCH4 SYTL1 LIG4 MAP2K7 ZNF771 ANKZF1 PKN2 IL23A LRRC46 DONSON BTBD10 MOK PDE5A ANKRD9 LGALS4 MTERF2 METTL8 HLA-F PARP2 RALGDS PARP3 ZNF20 MYO15B CASD1 DZIP3 GK5 TREX1 PTCH2 SLC4A1AP TBC1D20 LIPA R3HDM2 CCNT2 RFX2 RFC5 TARBP1 ZBTB40 ZNF76 NOXA1 GNB3 CDC27 STAG3 GUK1 RIF1 RAB11FIP3 SLC2A11 SGSH ZFYVE27 SLC25A14 SEC22C DRC10 DCAF16 TNIP1 SEC61A2 TNFRSF25 TCAP APPL2 BBOF1 FBF1 TRMT10A GNMT BCAM ARIH1 SYNE1 FASTKD4 TCIRG1 TMEM254 QTRT1 DNAJB14 MIOS IMMT PLK3 ANAPC5 SREBF1 MAPK8 CXXC1 CRTC2 ICA1L ZNF846 TANGO2 RBM18 SLC46A1 FGD4 AAK1 FLVCR1 HELQ JMJD7-PLA2G4B TRIM37 CACNB3 TMEM14C SMPD1 RPL31 PDE2A MINDY1 GORASP1 TMEM214 CIMAP1B R3HDM1 NEDD8 CLIP3 HLTF ZNF35 LDLRAD4 GON4L L2HGDH OXNAD1 GPR108 STAU2 ZDHHC16 SLC30A7 SLC16A13 CIRBP ZSWIM8 OSBPL9 TNNC2 PCP2 CSNK1E ZNF573 TMEM234 NADSYN1 MYO5C SHKBP1 VEZT ARL13B KANSL1L JMY TSNARE1 ADAM15 ERGIC3 BACE1 SLC9A5 RPS6KB2 WDR90 UXS1 TPP2 AGPAT4 CHEK2 RIDA ATG9A METTL5 KLHL24 LCLAT1 EHMT1 CSPP1 CAMTA2 ICA1 RXRB VPS72 NEB PACRGL SMCO4 MED13L FDPS EME1 ENOX2 TMEM218 PTK6 NEK3 TCEA2 ORAI2 HSPBP1 CNPY2 PILRB PGBD1 FAM221A RFNG NDRG2 BAG6 SLC25A19 ITGA7 CCDC183 ECT2 HYAL3 MIGA2 ZNF142 WRAP73 TBCEL STXBP4 S100A13 FOXRED1 ECHDC2 TRMT44 SGSM2 ZBED5 MACROH2A1 ZNF345 ARFIP2 PSTPIP1 TSPOAP1 CFAP44 ANKDD1A EXOC3L1 COASY CCDC180 PDE8B BTD ACAD11 CDK20 TMEM91 MAP3K7 ROGDI PPOX PTK2 TSEN15 PAQR6 TTLL4 ITPR3 UQCC1 FAAP24 AOPEP AP1G2 ABTB1 DMTF1 FBXO21 CARD9 SPAG8 RSKR BCL2L1 ARMCX4 FANK1 BRD9 PBX4 ACBD4 C17orf58 SGSM3 POLM ZNF532 MSTO1 SERBP1 CCDC106 EME2 GSN PPHLN1 CCDC146 REC8 SAMD9L CCDC163 SFMBT1 RECQL MLLT10 HACL1 BEST1 EI24 INO80B SUGP1 ZNF232 RPRD2 IP6K2 PRNP MED6 PARVG ZNF426 PPM1M SKIC2 MVP CEP44 SLC25A45 MAP3K12 ZNF8 MED24 HDAC4 SLC35B3 SNRPN SCNN1D RALGAPB MTRF1 HSD11B1L ZNF410 AP5Z1 ZNF202 L3MBTL1 UBA7 TCF7L2 HSF4 DVL3 CARNS1 CLCC1 PLD3 RAD9A
